Paper: PMC7338527
Source: Rummagene, which extracts columns of genes from supplementary tables. Genes are given as human symbols even where the study used another organism, and not in the table's order.

Column: 41598_2020_Article_67870.nxml--Response_Allele
Caption: subunit 6 (ATP6) gene, 2 within the mitochondrially encoded NADH: ubiquinone oxidoreductase core subunit **4**  Summary statistics for exonic variants in the nuclear encoded, mitochondria-related genesASHMT2FAM185ATIMM23DIABLOSPTLC2MTG2TSND1GLDCAFG3L2
Genes (10): AFG3L2, DIABLO, FAM185A, GLDC, MTG2, SHMT2, SND1, SPTLC2, TBXT, TIMM23
